Paper: PMC12335102
Gene lists read by software from the paper's tables and supplementary files (Rummagene). Names were converted to human gene symbols, whatever the organism studied; row order is not kept.

Column: 41065_2025_Article_525.nxml-Table_1-Feature_Name
Genes (7): AURKB, BIRC5, NUP43, NUP50, SEH1L, SUMO3, TOP2A
